Paper: PMC10164056
Source: Rummagene, which extracts columns of genes from supplementary tables. Genes are given as human symbols even where the study used another organism, and not in the table's order.

Column: v1.xml-Table_1-Variable
Genes (6): IL6 CD163 CRP CD14 TNF CCL2
